Paper: PMC12897086
Gene lists read by software from the paper's tables and supplementary files (Rummagene). Names were converted to human gene symbols, whatever the organism studied; row order is not kept.

Column: animals-16-00440.nxml-Table_2-Genes
Genes (16): ATOH1, CHGA, DLL1, DLL4, FBP1, FBP2, HES1, HIF1A, LDHA, LGR5, LYZ, MUC2, NOTCH1, NOTCH2, SLC2A2, SLC5A1

Column: animals-16-00440.nxml-Table_7-Item
Genes (12): ATOH1, DLL1, DLL4, FBP1, FBP2, HES1, LDHA, LGR5, NOTCH1, NOTCH2, SLC2A2, SLC5A1

Column: animals-16-00440.nxml-Table_8-Item
Genes (7): CHGA, LDHA, LGR5, LYZ, MUC2, SLC2A2, SLC5A1
